Paper: PMC7171147
Source: Rummagene, which extracts columns of genes from supplementary tables. Genes are given as human symbols even where the study used another organism, and not in the table's order.

Column: 41419_2020_2442_MOESM1_ESM.docx-2-Gene
Caption: Stable gene knockdown was performed using short hairpin RNAs (shRNAs) as described previously3**1**  Supplemental materials and figure legends
Genes (6): ACAA2, CPT1A, HADHA, RPL32, FASN, ACSL1
